Paper: PMC6388951
Source: Rummagene, which extracts columns of genes from supplementary tables. Genes are given as human symbols even where the study used another organism, and not in the table's order.

Column: cmar-11-1503.nxml--Gene
Caption: of AQP1 was found in invasive breast carcinoma with P=9.60E-26 and fold change =9.405 (**Table 1**)  Datasets of the AQP family in breast cancer (ONCOMINE database)AQP1AQP3AQP4AQP5AQP7AQP8AQP9AQP10
Genes (8): AQP1, AQP10, AQP3, AQP4, AQP5, AQP7, AQP8, AQP9
